Paper: PMC8812666
Gene lists read by software from the paper's tables and supplementary files (Rummagene). Names were converted to human gene symbols, whatever the organism studied; row order is not kept.

Column: medi-101-e28703-s001.docx-0-Gene
Caption: Supplemental Digital Content
Genes (45): ACE, ARHGAP42, ATP2B1, ATXN2, BAG6, BMPR1B, BUD13, CABCOCO1, CACNB2, CASZ1, CSK, CYP17A1, CYP3A4, CYP3A5, DSC1, FES, FGF12, FGF5, GCKR, GOSR2, GPR39, GRK4, HFE, HIRA, KCNH2, KL, LPL, MECOM, MTHFR, MYLK4, MYO6, PIEZO2, PLCD3, PLCE1, PLEKHA7, SH2B3, SLC17A2, SLC39A8, STK39, TH, ULK4, UMOD, ZFAT, ZNF652, ZNF831
